Paper: PMC6904467
Source: Rummagene, which extracts columns of genes from supplementary tables. Genes are given as human symbols even where the study used another organism, and not in the table's order.

Column: 41419_2019_2172_MOESM11_ESM.xlsx-S2D_Er_D_Transcription_Factors-Transcription_Factors
Caption: (71 and 64%, respectively) responded to EVI1 in either condition (Fig. 4a, Supplementary Table **S2A, B**)  Supplemental Table S2
Genes (25): FOXO1, ETV4, HOXA2, IRF8, PPARG, JUN, ETS2, LYL1, SATB1, SPI1, MITF, EPAS1, MEIS1, TFCP2L1, RORA, TCF4, KLF4, IRF4, LMO2, NR3C1, TFAP4, MECOM, GFI1, NR4A2, SRF

Column: 41419_2019_2172_MOESM11_ESM.xlsx-S2E_Er_A_Transcription_Factors-Transcription_Factors
Caption: (71 and 64%, respectively) responded to EVI1 in either condition (Fig. 4a, Supplementary Table **S2A, B**)  Supplemental Table S2
Genes (23): MEIS1, POU2F2, HOXA2, IRF8, SPIB, NR4A2, GFI1, SMAD3, TFEB, NR2C2, ETS2, MECOM, SOX4, TCF4, RORA, SRF, JUN, PPARG, AHR, EPAS1, SATB1, IRF4, SOX9

Column: 41419_2019_2172_MOESM12_ESM.xlsx-S3D_Ar_shC_Transcr_Factors-Transcription_Factors
Caption: genes (35 and 84%, respectively) responded in both cell types (Fig. 4a, Supplementary Table **S3A, B**)  Supplemental Table S3
Genes (17): IRF5, SMAD3, VDR, RARB, IRF8, HIC1, SOX4, RARG, KLF4, BMAL1, KLF3, EPAS1, TFCP2L1, MEIS1, RXRA, IRF1, SPI1
